Gene lists read by software from the paper's tables and supplementary files (Rummagene). Names were converted to human gene symbols, whatever the organism studied; row order is not kept.

Genes (5): HLA-A, HLA-B, HLA-C, HLA-DRB1, HLA-DQB1
Column: pone.0046806.s002.xlsx-Table_S1-Table_S1_Linkage_Disequilibrium_between_pairs_of_HLA_loci
Caption: details, were calculated based on the pairwise LD parameters for all the allelic pairs (**Table S1**)  Linkage Disequilibrium between pairs of HLA loci. (XLSX)  Click here for additional data file

Genes (5): HLA-DRB1, HLA-DPB1, HLA-DQB1, HLA-C, HLA-B
Column: pone.0046806.s002.xlsx-Table_S1-Unnamed_1
Caption: details, were calculated based on the pairwise LD parameters for all the allelic pairs (**Table S1**)  Linkage Disequilibrium between pairs of HLA loci. (XLSX)  Click here for additional data file

Paper: PMC3463557
